Paper: PMC12639827
Source: Rummagene, which extracts columns of genes from supplementary tables. Genes are given as human symbols even where the study used another organism, and not in the table's order.

Column: main.nxml-Table_3-Gene_names
Genes (11): BCL2 CASP3 CASP8 CHUK JUN MAPK8 MYD88 NFKBIA RELA STAT1 TLR4

Column: main.nxml-Table_6-Gene_Symbol
Genes (8): BCL2 CASP3 CHUK JUN MAPK3 MAPK8 RELA STAT1
